Gene lists read by software from the paper's tables and supplementary files (Rummagene). Names were converted to human gene symbols, whatever the organism studied; row order is not kept.

Genes (27): ATR BRCA1 BRCA2 BRIP1 CHEK1 CHEK2 FANCC FANCG FANCL MDM4 MSH2 MSH3 MSH6 NBN PALB2 PARP1 PMS2 POLE RAD51 RAD51B RAD51C RAD51D RAD52 RAD54L SMARCA4 TP53 XRCC2
Column: v1.xml-Table_2-Gene_Class

Paper: PMC13605398
